Paper: PMC9215211
Source: Rummagene, which extracts columns of genes from supplementary tables. Genes are given as human symbols even where the study used another organism, and not in the table's order.

Column: DataSheet_1.docx-2-Gene
Caption: used for immunophenotyping, DNA, and total RNA extraction for whole-exome and transcriptome sequencing ( **Supplementary Methods**)  Click here for additional data file
Genes (5): DNMT3A, BCOR, NPM1, TP53, NRAS
